Paper: PMC9964908
Source: Rummagene, which extracts columns of genes from supplementary tables. Genes are given as human symbols even where the study used another organism, and not in the table's order.

Column: ijms-24-04126.nxml--Target
Caption: environments through several layers of omics: metabolism, transcriptome, epigenome, immunity, and tumor microenvironment (TME) (**Table 1**)  DTP cell-specific resistance mechanisms and treatmentAXLGPX4ALDHIGF-1RKDM5ALINE-1EZH2YAP/TEAD-SLUGWnt/β-cateninAURKAFGFR3
Genes (6): AURKA, AXL, EZH2, FGFR3, GPX4, KDM5A
